Paper: PMC6123864
Source: Rummagene, which extracts columns of genes from supplementary tables. Genes are given as human symbols even where the study used another organism, and not in the table's order.

Column: mmc4.xlsx-Section_1_-_Gene_Sets_Tested-Gene_Symbol_Uppercase_Converted
Caption: 12 enriched metabolic pathways with a false discovery rate < 0.25 (Tables 1 and **S3**)  Table S3. List of GSEA Results, Gene Sets Tested, and Transcript/Gene-Level Expression Values Analyzed from RNA-Seq Datasets under GEO: GSE77744, Related to Figures 1–5 and S2–S4 and Table S2
Genes (44): ACACB ACLY ACP4 ACY1 ALDH7A1 ALG9 B3GALT6 B3GNT5 BAAT BCAT1 CARNS1 CEL CHPF2 COQ7 CTH CYP1A2 DAO GALNT2 GCK GLA GLS H6PD HLCS HSD3B7 HYAL3 LARS2 LIPT1 MANBA MPI NSD2 NT5M OGT PAFAH2 PIGH POLG QDPR SHMT2 SLC33A1 SSBP1 SULT1E1 SYNJ1 TECR THTPA UPB1

Column: mmc4.xlsx-Section_1_-_Gene_Sets_Tested-Unnamed_3
Genes (54): ACACA ACAT1 ACO1 ACOX1 ACP1 ACY1 AGA ALDH1L1 ALDH6A1 ALDOA ALPL ARSA B3GALT6 B4GALT1 BCAT2 BTD CDO1 CYP24A1 CYP27A1 DPM2 EHMT2 ELOVL3 EXT1 FDPS FUT1 GALNT7 GGCT GGT1 GLA GLB1 GLUD1 GPAT4 GUSB HK1 HPD LDHAL6B LIPT2 MAOB MGAT4B NFS1 NT5C3A PECR PGD PLD4 PNPO POFUT1 POLG2 PPCS PSPH RARS1 RNASEH1 SEPHS1 SULT1A1 UAP1

Column: mmc4.xlsx-Section_1_-_Gene_Sets_Tested-Unnamed_4
Genes (59): ACAT1 ACAT2 ACO2 ACP2 ADI1 ALDH7A1 ALDOC AOX1 ARSB ASAH1 B4GALNT1 BAAT BCAT1 CARNS1 CYB5R3 CYP27B1 DGKZ DSE ENDOG EXT2 FASN FUT1 FUT2 FUT4 GAD1 GALNT1 GCK GLB1 GLDC GLS2 GLYAT GPAA1 GPT2 HADH HK2 IARS1 IL4I1 LDHAL6B LIAS MAOB ME2 MTHFS NQO1 OXSM PAFAH1B1 PGD PI4KB PLA2G1B PRPS2 PSAT1 RPA1 RPN1 SEPHS2 SHMT1 ST3GAL3 SUOX TPK1 UPB1 XYLB

Column: mmc4.xlsx-Section_1_-_Gene_Sets_Tested-Unnamed_5
Genes (62): AADAT ACACA ACADS ACAT2 ACOX1 ACP5 ADH1A ALDH6A1 ALDH7A1 ALDOA ALOX15 ALPG AOX1 ASL ASMT ASPA BCAT1 BCAT2 BPNT1 BST1 CH25H COQ6 CS CYP51A1 DGKG ELOVL6 EPRS1 FUT2 FUT7 FUT9 GAD2 GALNT3 GBA1 GGT7 GLB1 GOT1 GUSB HEXA HK3 HMGCL HS3ST1 LARS1 LDHAL6B MAOB MCAT MGAT5 MGME1 NT5M NTPCR PAFAH1B2 PCCA PCNA PGM3 PIGQ PIP4K2B PLA2G2A PLD4 PSAT1 SEPSECS SHMT2 ST3GAL1 XYLT2

Column: mmc4.xlsx-Section_1_-_Gene_Sets_Tested-Unnamed_6
Genes (62): AASS ACADL ACADM ACAT1 ACO1 ACOT2 ACSM1 ADCY4 ADH7 ALDH2 ALDH3A1 ALDH7A1 ALDOC ASPA ATIC B4GALT7 BAAT BCAT2 BLVRA CD38 COQ3 CTH CYP11B1 CYP1A2 CYP46A1 DAD1 DEGS1 DGKG DGKQ DHCR7 DHFR DLD DNA2 ENPP1 EXOG FNTB FUT4 FUT9 GALNT4 GGT1 GGT5 GLB1 GOT2 GPLD1 HAAO HEXA HEXB HKDC1 HMGCS2 HS3ST3A1 IMPA2 MARS2 ME3 MPI NAT1 NT5C3A OXSM PAFAH1B3 PAPSS1 PLA2G2C ST3GAL2 YARS1

Column: mmc4.xlsx-Section_1_-_Gene_Sets_Tested-Unnamed_7
Genes (63): ACADM ACAT2 ACO2 ADCY3 ADH1A ADH5 ADSL ALDH2 ALDH3A1 ALDH3A2 ALDH7A1 AOC3 B3GNT7 B4GALT1 CBR3 CHI3L1 CS CYP7A1 DDOST DGKQ DUT EBP ELOVL6 ENPP2 ENPP3 EPRS1 FBP2 FEN1 FLNB FNTA FPGS FUT7 GAD1 GALC GCK GCNT1 GGT1 GGT6 GGT7 GLO1 GUSB HEXB HMGCS1 MAOB MAT2B MTHFD1 NAT2 NDST1 NNMT OLAH PAH PAPSS2 PDXK PIGA PLA2G2D PLCZ1 PSTK SHMT2 ST3GAL1 TAT TWNK UPB1 XYLT1

Column: mmc4.xlsx-Section_1_-_Gene_Sets_Tested-Unnamed_8
Genes (60): ACADVL ACAT1 ACOT2 ACOT4 ADH1A ADH7 ADO ADSS1 AGXT ALDH3A1 ALDH3A2 ALDH7A1 AMD1 BPNT2 CBR3 CDS2 CHST4 COMT CSGALNACT1 CYP7B1 DHFR DPAGT1 ENTPD1 FBP1 FUT9 G6PC1 GAD2 GALNT10 GBA1 GCH1 GCLC GGPS1 GLA GMPR2 GOT1 HPSE HSD17B7 IDH1 LFNG LIG1 MAN2B1 MAOB NAGA NDST2 NDUFB11 NNT PANK3 PDXP PIF1 PIGF PIP4K2C PLA2G1B PLA2G4A PRDX6 RARS2 RGN ST3GAL2 TAT TYR VKORC1

Column: mmc4.xlsx-Section_1_-_Gene_Sets_Tested-Unnamed_9
Genes (60): ACAT2 ACER1 ACHE ADH1A ADH5 ADH7 ADSS2 ALAS1 ALDH2 ALDH3A2 ALDH7A1 ALOX12 AMD1 AOC3 ATP6V1H B4GALT2 BLVRB CAT CHSY1 CMAS COQ5 CYP11A1 CYP8B1 DDC DPM1 ENPP1 ENTPD6 FTCD G6PC2 GCLM GCNT2 GGH GGT5 GOT2 GUSB HADH HMGCR HS3ST2 HYAL1 IDH3G INMT INPP1 LIPA MAN2B2 MAT1A MFNG NT5C3A PCCA PIGU PLA2G2A PLA2G5 POLA1 PPT1 SSBP1 ST3GAL1 ST6GALNAC3 SULT2B1 TARS1 UGDH VNN1

Column: mmc4.xlsx-Section_1_-_Gene_Sets_Tested-Unnamed_10
Genes (63): ACADM ACADS ACOT4 ADH1A ADH5 ADH7 AGXT ALAS2 ALDH2 ALDH3A2 ALDH7A1 AOC3 AOX1 ARG1 ATAD3A ATIC BBOX1 BHMT CHAT CHST11 COX6B1 CS CSAD CYP11B2 DPM2 ENTPD5 FLAD1 FUT8 GAA GALT GART GGCX GGTA1 GPX1 HARS1 HK1 HMGCL HMGCS2 HNMT HSD17B4 HYAL2 IDH1 IDH3B IL4I1 INPP5B KYAT3 LSS MOCS2 NEU1 OXCT1 PANK4 PIGV PLA2G2C PLA2G4B PNP POLA2 PYGB RFNG ST3GAL2 ST6GALNAC4 UST XDH XYLT2

Column: mmc4.xlsx-Section_1_-_Gene_Sets_Tested-Unnamed_11
Genes (66): AANAT ACOT8 ACOX1 ADH5 ADH7 ALAS1 ALDH1A1 ALDH2 ALDH3A1 ALOX12B AMPD2 ARG2 ASS1 ATP6V1B1 B3GNT2 B4GALT1 B4GALT7 BDH2 CBS CHKB CHST12 CHST3 COMT COQ2 CP CYP17A1 DCK DPYS ENGASE FTCD GAD1 GALT GFPT1 GGT6 GLUL GOT1 GPX2 HADHB HK2 HMGCS2 IDH3G IDS INPP5D MAN2A2 MDH2 MTHFD2 MVK NADK NSD1 NSDHL PHOSPHO2 PIGQ PIGZ PLA2G2D PLAAT3 PLPP1 PRIM1 PTS PYGL RFK SCD ST6GAL1 ST6GALNAC1 ST8SIA1 TXNRD3 UQCC2

Column: mmc4.xlsx-Section_1_-_Gene_Sets_Tested-Unnamed_12
Genes (64): ACADS ACOT1 ACP3 ADH1A ADH5 ALAS2 ALDH2 ALDH3A1 ALDH3A2 ALOX15 AMACR ASS1 ATP6V0B B4GALT1 BDH1 CDO1 CHKA CHST11 CHST13 CHST2 CPOX CYP19A1 CYP1A1 CYP2E1 DBH ENPP3 GAD2 GALNT6 GANAB GBGT1 GFPT2 GOT2 GPX3 HAL HAO1 HEXD IDH3B IDUA IL4I1 INPPL1 ITPA KHK KL MDH1 MTHFR MTR MVD OGDH PDE4C PDHA1 PFKL PGAP1 PLA2G4A PLA2G4C PNPLA3 PPCDC PRIM2 SCD5 SGPL1 SOAT1 SPR ST3GAL3 ST3GAL5 XYLT1

Column: mmc4.xlsx-Section_1_-_Gene_Sets_Tested-Unnamed_13
Genes (56): A4GALT AASDHPPT ADH7 ALDH2 ALDH3A1 ALDH3A2 ALDOA AOC3 AOX1 ATP4A B4GALT1 B4GALT4 CHST12 CKB CYP1A1 CYP1A2 DCT DNMT1 FECH GAD1 GALK1 GALNT17 GPX5 HDC HPD HS2ST1 INPP5J LDHA MDH2 MECR MOCS1 NAGS NEU2 NME7 OGDH PAPSS1 PCYT1A PDHA2 PFKFB3 PFKM PIGN PLA2G5 PLOD1 POLD1 POMT2 PRPS2 RCE1 SCP2 SHMT1 SMPD1 SMS SOAT2 SPAM1 ST3GAL4 ST8SIA5 UGP2

Column: mmc4.xlsx-Section_1_-_Gene_Sets_Tested-Unnamed_14
Genes (62): AADAT ACAA2 ACP6 ACSM3 ADH5 AKR1D1 ALDH1L2 ALDH3A2 ALDOC ALOX5 ALPI AOX1 ATP4B B3GALNT1 BHMT CBR1 CEL CHST5 CHST7 CKM COASY CYP1A2 CYP1B1 CYP26A1 DDC DGKA DNMT3A FTH1 G6PC1 GAD2 GCNT4 GSR GXYLT1 HK1 HMGCS1 HS3ST5 LDHB MAOA MDH1 MINPP1 NAPRT NEU4 NME1 PAPSS2 PCK1 PDE6C PFKFB1 PIGQ PIGS PIPOX PLA2G3 PLD1 POLD2 PRPS1 SC5D SGSH SMPD2 SRM ST6GALNAC5 ST8SIA1 STT3A UGDH

Column: mmc4.xlsx-Section_1_-_Gene_Sets_Tested-Unnamed_15
Genes (52): ACOT1 ADA ALDH2 AOX1 ASH1L ATP5F1A B3GNT4 B4GALT3 BPGM CAT CBR1 CHST13 CYP2R1 DGKA DLD DNMT3B ELOVL1 FAH G6PC2 GALNT12 GFPT1 GSS HEXA HIBCH HK2 HMGCS1 HS6ST1 LDHC LPIN1 MIF MMUT MTM1 NAGLU NEU3 NME2 NMRK1 PANK2 PFKFB2 PIGL PLA2G10 PLD2 POGLUT1 POLD3 RGN SLC27A5 SPHK1 ST6GALNAC6 TXNRD2 TYMS UGT1A10 UROC1 ZMPSTE24

Column: mmc4.xlsx-Section_1_-_Gene_Sets_Tested-Unnamed_16
Genes (55): ADCY6 ALDH3A2 ALDH5A1 AOC2 ATP5F1B AUH B3GALT1 B3GALT4 B3GALT5 CBS CHST1 CHST14 CNDP1 CYP1A1 CYP39A1 DAO DGAT1 DLD ELOVL2 FUCA2 GAA GALNS GALNT11 GFPT2 GPD1 GSTA1 GXYLT2 HCCS HEXB HS6ST2 IDH2 IDI1 IL4I1 LALBA MAN1A2 MMUT MSMO1 MTR NMNAT2 PAH PANK1 PDHA1 PFKL PIGK PIK3C2A PLA2G2E PLD3 PNP POLD4 RPIA SHMT1 SPTLC2 TMLHE TWNK TXNRD1

Column: mmc4.xlsx-Section_1_-_Gene_Sets_Tested-Unnamed_17
Genes (52): ABAT ACOX2 ADCY7 ALG1 ATP5F1C B3GALT2 B3GAT3 BCAT1 COLGALT1 CPT1A CYP1A2 DAO DPYD ENO1 FUCA1 GALNT5 GAMT GLUL GLYCTK GOT1 GPD2 GSTA2 HAGH HGSNAT HK1 HMBS HS6ST3 IDI2 L2HGDH MAN2A1 MTHFD1L NT5C1A PDHA2 PFKL PFKM PIGG PIGQ PIK3C2G PLA2G2F PLPP1 POLA1 POLE PPT2 SCD5 SCLY SETD1B SGMS1 SUCLA2 TALDO1 TAT TM7SF2 UGT1A5

Column: mmc4.xlsx-Section_1_-_Gene_Sets_Tested-Unnamed_18
Genes (52): ADCY8 ALDH9A1 AMT AOC2 ATP5PB B4GALT2 BCAT2 CHPF CNDP1 CPT1B CYP1B1 DHCR24 DLD DOT1L ELOVL2 ENO2 EXTL3 GALNTL6 GLS GLUL GNPAT GOT2 GSTA3 GYS1 HAO2 HK2 HMOX1 HPSE2 HSD17B12 IDH3A KYAT1 LDHA LPCAT1 LPIN1 MAN2C1 MGAT1 NT5E PDSS1 PFKM PIGB PIK3CA PLA2G1B PLA2G4F POLA2 POLE2 SORD ST6GAL2 SUCLA2 SUCLG2 TKT UGCG UGT1A9

Column: mmc4.xlsx-Section_1_-_Gene_Sets_Tested-Unnamed_19
Genes (49): ACSM4 ADCY9 ALDH1A3 ALDOB ATP5MC1 B3GNT2 BCKDHA CHST15 CPT2 CSHL1 CYP7A1 DDC ELOVL5 ENO3 GALNT13 GAMT GK2 GLS GLUD1 GPAM GSTA4 GSTZ1 HIBCH HK1 HK3 HMOX2 HPRT1 HS3ST3B1 HSD17B12 ICMT LDHA LDHB MGAT3 MLYCD MTHFD2L NT5C PCCB PIGP PIK3CD PLA2G2A PLA2G4B PLA2G4E PLOD3 POLD1 POLE3 RENBP SUCLG2 SUV39H1 UGT1A10

Column: mmc4.xlsx-Section_1_-_Gene_Sets_Tested-Unnamed_20
Genes (50): ABAT ACOT7 ADK ALAD ALDH1A3 ALDH3B2 ALDH9A1 ATP5PF B3GNT6 BCKDHB CERK CHPT1 CSGALNACT2 CYP7B1 DERA DLAT EXTL1 FADS2 FBP2 GLUD1 GNMT GOT1 GPAM GSTM1 HGD HK2 HK3 HKDC1 IL4I1 ITPA KMT2A LDHB LDHC LPCAT3 MGAT5B MTFMT NAMPT PAFAH2 PCYOX1 PGP PIGO PIKFYVE PLA2G2C PLA2G6 POLD2 POLE4 RPN2 SPAM1 ST3GAL6 UGT1A1

Column: mmc4.xlsx-Section_1_-_Gene_Sets_Tested-Unnamed_21
Genes (48): ACSM5 ACSS3 ADSL ALDH1A3 ALDH3B2 ATP5ME B3GAT2 B4GALT4 B4GALT5 CHSY3 CNDP2 DBT DHDDS ELOVL5 EXTL2 FADS2 FBP1 GMDS GNS GOT1 GOT2 GSTM2 H6PD HACD2 HADH HKDC1 HPD HSD17B8 KL KMT5B LCAT LDHC MAOA MCM2 ME1 NAT1 NMNAT1 OGDHL PIP5K1C PLA2G2D PLAAT3 POLE PPOX SPTLC3 ST6GAL1 UGP2 UGT1A5 UGT2A2

Column: mmc4.xlsx-Section_1_-_Gene_Sets_Tested-Unnamed_22
Genes (43): ACER2 ACOT7 ADSS1 AGPS ALDH3B2 ALDH4A1 ALG11 ATP6V1A B3GLCT BUD23 C1GALT1C1 DLD ELOVL7 ENPP1 G6PC1 GCSH GOT2 GSTM3 HSD11B1 HYAL4 IDO1 KMT2C LCT LIPC MAOA MCM3 MDH2 MIOX MTMR6 NAT2 NDST4 PEMT PGAM1 PIGC PIP4K2A PLA2G12A PLA2G4A PMVK POLE2 SMS SUCLG1 UGP2 UGT1A9

Column: mmc4.xlsx-Section_1_-_Gene_Sets_Tested-Unnamed_23
Genes (45): ADSS2 ALDH3B1 ALDH5A1 ALDH9A1 ALG1 ATP6V1B2 B3GAT3 B4GALT2 B4GALT3 DPYS ECI1 ELOVL4 ENPP7 G6PC2 GALNTL5 GMDS GSTM4 HACD2 HSD11B2 HYI IDH2 IL4I1 KMT5C LIPG LYPLA1 MAOA MCM4 MDH1 METTL6 MGAM MIF MLYCD PDSS2 PFKP PIGM PIP5K1B PIPOX PLA2G4C PLA2G5 PLB1 PRIM1 PYGM QPRT SRM TPI1

Column: mmc4.xlsx-Section_1_-_Gene_Sets_Tested-Unnamed_24
Genes (47): ACSL1 AFMID AK1 ALDH3B1 ALDH9A1 ALG3 ATP6V0D1 B3GALT4 B3GNT3 B4GALT2 CNDP2 ECHS1 ENPP3 FADS1 GALNT14 GAPDH GFUS GLS2 GSTM5 HADH HSD17B1 LPL MCM5 NDST3 NEU2 NOS1 NUDT12 OGDH OXCT1 PCK1 PDHX PGLS PIGW PIP5K1A PLA2G12B PLA2G1B PLA2G3 PLA2G4B PNMT PRIM2 SARDH SETD1A TK1 TRNP1 TST UGT1A1 UROD

Column: mmc4.xlsx-Section_1_-_Gene_Sets_Tested-Unnamed_25
Genes (44): ABO ACOX3 ACSS2 AHCYL1 AK2 ALDOB ATP6V1E1 B4GALT3 CPS1 CSHL1 GAPDHS GCNT3 GLCE HADH HADHA HEMK1 HK3 HSD17B10 HSD17B2 IDO2 MCM6 MGAT2 NEU4 NMRK2 NOS2 NSD3 PDHB PFKP PIGX PLA2G10 PLA2G2A PLA2G4D PLAAT3 PLCB1 PNLIPRP1 POLR1C RPE SHMT1 SUCLG1 TPMT UGDH UGT2A2 UGT2A3 UROS

Column: mmc4.xlsx-Section_1_-_Gene_Sets_Tested-Unnamed_26
Genes (43): ACOX3 ACSL6 ACY3 AK4 ALDH1B1 ALDH3B1 ALG12 ATP6V0E1 B3GALT5 BDH2 C1GALT1 CHDH COLGALT1 COX15 CYP2E1 FCSK HADHA HKDC1 HMGCL HSD17B3 MCEE MCM7 NOS3 NT5C1B PCCB PDHA1 PGM1 PIGQ PIGT PLA2G2C PLA2G2E PLCB2 PNLIPRP2 POLR1B POMGNT1 PPAT PSPH RPE SDHC SDS SPTLC1 TH UAP1L1

Column: mmc4.xlsx-Section_1_-_Gene_Sets_Tested-Unnamed_27
Genes (36): ACACB ACSS1 AGXT2 AKR1B10 ALDH1B1 AMDHD1 AMPD3 ATP6V0A1 B3GAT1 BDH1 FCSK GRHPR GSTP1 HK1 HMGCS2 HSD17B7 MAN1B1 MAT2A OAT PDHA2 PFKFB4 PLA2G2D PLA2G2F PLCB3 PLPP1 POLR1D RBKS RPA2 SDHD SDS SETD2 SGPP2 TPH2 TPO UGP2 UGT2A1

Column: mmc4.xlsx-Section_1_-_Gene_Sets_Tested-Unnamed_28
Genes (35): ABAT ALDH1B1 AMDHD2 APRT ATP6V0C BLVRB DCXR DOLK EHHADH GALK2 GLYCTK GPAT2 GSTT1 HADHB HK2 HSD3B1 INMT LPCAT2 MMUT ODC1 OGDHL PGM2 PKM PLA2G4A PLCB4 PLPP2 PMM1 POFUT2 POLR1A RPA3 SDHA TAT TYR UCK1 UGDH

Column: mmc4.xlsx-Section_1_-_Gene_Sets_Tested-Unnamed_29
Genes (35): AACS ASNS CHST10 COX17 CRYL1 CYP2E1 DGKB EHHADH ENTPD1 GNPDA1 GSTT2 HMGCS1 HSD3B2 LDHA MAN1C1 MCEE MTR NEU3 NMNAT3 OTC PDGFB PHGDH PKLR PLA2G4C PLA2G4F PLA2G5 PLCD1 POLR2A RFC1 SDHB SETDB2 TKTL2 TPH1 TYRP1 UMPS

Column: mmc4.xlsx-Section_1_-_Gene_Sets_Tested-Unnamed_30
Genes (34): AADAT AOC2 COX4I1 DHDH DLAT ECHS1 ECI2 EHHADH ENTPD2 GAL3ST1 GMPPB GSTO1 IDH3A KYAT3 LDHB MBOAT1 MPST NIT2 NT5C2 P4HA1 PGM2 PLA2G3 PLA2G7 PLCD4 PLD1 PMM1 POLR2C POMT1 PRPS1L1 RFC4 ST6GAL2 TAT UGT1A10 UPP1

Column: mmc4.xlsx-Section_1_-_Gene_Sets_Tested-Unnamed_31
Genes (30): ADH4 AGXT2 AHCY AOC2 ASAH2 CHPF2 COX5A CYB5R2 ECHS1 ENTPD6 GALE HADHA HIBCH IDH1 LCLAT1 LDHC MGAT5B NADSYN1 OGDHL P4HA2 PDHB PDHX PLCG1 PLD2 PLOD2 POLR2J RFC2 SELENOI TKTL1 XDH

Column: mmc4.xlsx-Section_1_-_Gene_Sets_Tested-Unnamed_32
Genes (34): AADAT ADH4 ANPEP B4GALT6 CAD COX5B CSHL1 DNMT3L DPYD ENPP6 ENTPD5 EPHX2 GANC GCAT GCDH GMPPB GMPS GYS2 HADHA HADHB INPP5K LDHD MGAT4A MTMR1 PCK1 PLA2G10 PLD3 PLOD3 PRODH RFC5 RRM1 TKFC UGT1A5 UGT2A3

Column: mmc4.xlsx-Section_1_-_Gene_Sets_Tested-Unnamed_33
Genes (30): ACMSD ALDH1B1 ALDH9A1 APIP COX6A1 CYP2E1 DCK DDO DGAT1 DGKD FMO1 GCDH GGT1 GNE MGAM ODC1 PCK2 PDHA1 PLA2G2E PLA2G4E PLPP1 PMM2 PTEN RFC3 RRM2 SAT1 SPHK2 SRR SULT1E1 UGT1A9

Column: mmc4.xlsx-Section_1_-_Gene_Sets_Tested-Unnamed_34
Genes (31): AASS ABAT ACSBG2 ACSS2 ACY3 AKR1D1 ALDH1A3 ALG6 AMT COX6A2 DLST ENTPD3 FHIT FMO3 GCDH GPX1 HSD3B7 MTMR7 PDHA2 PLA2G2F PLPP2 PMM2 PTDSS1 RDH11 RNASEH2A RRM1 SEPSECS SMPD3 SMS SYNJ2 UGT2A1

Column: mmc4.xlsx-Section_1_-_Gene_Sets_Tested-Unnamed_35
Genes (29): ACSL5 ACYP1 ALDH1A2 ALDH3B2 COX6C FMO5 GART GLYCTK GNPNAT1 GPAT4 GPX2 INPP5A MARS2 MTAP PFKL PFKP PGAM2 PLA2G15 PLA2G4F PLA2G6 RFT1 RNASEH2B RRM2 SRM STS TDO2 TK1 UGT1A1 UGT1A10

Column: mmc4.xlsx-Section_1_-_Gene_Sets_Tested-Unnamed_36
Genes (26): ACAA2 ACER3 AKR1B10 ALDH9A1 ALG10B COX7A1 GDA GPT GPX3 GSTA1 IMPDH1 ITPK1 LPCAT1 MGLL NAGK PFKM PLA2G12A PLA2G4E POLR3A PSTK PYCR1 RDH5 RNASEH2C SMS UGT2A2 XYLB

Column: mmc4.xlsx-Section_1_-_Gene_Sets_Tested-Unnamed_37
Genes (29): ACSL4 AGPAT3 ALDH4A1 ALG8 ALG9 BUD23 COX7A2 DTYMK EARS2 ENOPH1 GATM GGT7 GMPPA GPX5 GSTA2 GUCY2C IMPDH2 IVD KYAT1 PDHB PGAM1 PGM1 PLA2G4B PLB1 PLPP3 RDH16 SUV39H2 TPI1 UGT1A5

Column: mmc4.xlsx-Section_1_-_Gene_Sets_Tested-Unnamed_38
Genes (29): ACAA2 ACSS1 ALDH9A1 B4GALT2 CHPT1 CMPK2 COX7C DEGS2 DGKI EPHX1 FTMT GLS2 GSTA3 GUCY2D KMT5A KYNU LTA4H METTL6 MRI1 NANP PGK1 PHPT1 PI4KA PLPP3 RPE65 SRM UGT1A9 UPB1 VARS1

Column: mmc4.xlsx-Section_1_-_Gene_Sets_Tested-Unnamed_39
Genes (27): AFMID ALDH3B1 ALDH9A1 COX10 COX8A DGKH DHRS3 DMGDH ETNK2 FPGT FUT8 GSTA1 GSTA4 HAGHL HIBADH KDSR KMT2E LTC4S MGAT4B MGST2 NAGS PGK2 PIK3C3 PLA2G12B TYMS UXS1 WARS1

Column: mmc4.xlsx-Section_1_-_Gene_Sets_Tested-Unnamed_40
Genes (25): AARS2 AHCYL2 ALDH1B1 ALG2 CPS1 FAHD1 GGT5 GNPDA2 GPAT2 GRHPR GSTA2 GSTM1 GUK1 HSD17B6 MTMR2 PIP5KL1 PKM PLA2G4D PLA2G6 PLPP2 PNPO SGMS2 UCK1 UGT1A1 UGT1A10

Column: mmc4.xlsx-Section_1_-_Gene_Sets_Tested-Unnamed_41
Genes (23): ACADSB ACOT12 AGPAT1 ATP6V0A4 DARS1 DGKB DOLPP1 GMPPA GSTA3 GSTM2 HEMK1 HPRT1 IDH2 ITPKA LPCAT4 NT5M PKLR PLA2G1B SETD7 SMPD4 UGT2A2 UGT2A3 UMPS

Column: mmc4.xlsx-Section_1_-_Gene_Sets_Tested-Unnamed_42
Genes (26): ALDH1B1 B4GALT3 CEPT1 DARS2 DGKE EHHADH GALK2 GSTA4 GSTM3 HK3 ITPA ITPKC MBOAT1 MMAB MT-ATP6 P4HA3 PCCB PCK2 PLA2G2A RPN1 RRM2B SGPP1 TREH UGT1A10 UGT1A5 UPP1

Column: mmc4.xlsx-Section_1_-_Gene_Sets_Tested-Unnamed_43
Genes (24): ACAD8 ACYP2 ALDH9A1 CHIT1 CNDP1 EHHADH GCK GSTM1 GSTM4 HKDC1 INPP4B LCLAT1 MGST1 MOGS MT-ATP8 NME7 NT5C1A PARS2 PGM1 PLA2G12A PLA2G2C SETMAR UGT1A9 UGT2A1

Column: mmc4.xlsx-Section_1_-_Gene_Sets_Tested-Unnamed_44
Genes (23): AARS1 ACSL3 AKR1A1 ALG5 CYB5R1 EHHADH GPX4 GRHPR GSTM2 GSTM5 KMT2B MT-CO1 NME1 OXCT1 PLA2G2D PLAAT3 PLCG2 POLR2B PRODH2 SYNJ1 TPI1 UGT1A5 UXS1

Column: mmc4.xlsx-Section_1_-_Gene_Sets_Tested-Unnamed_45
Genes (21): ALDH18A1 ALDOB ALG14 CPT1C CYP27A1 EHMT1 FARSB GSTM3 LPGAT1 LPIN2 MT-CO2 NME2 PDGFB PGM2 PIK3C2B PLA2G4A PLB1 TXNDC12 TXNRD3 UGT1A1 UGT1A9

Column: mmc4.xlsx-Section_1_-_Gene_Sets_Tested-Unnamed_46
Genes (20): ACLY ACOX3 ALDH9A1 BPNT2 CYP26B1 DGKD DLAT DLST ECHS1 GSTM4 LPIN3 MGST3 MT-CO3 NARS2 NPL NPR1 NT5E PGM2L1 PLA2G12B PLA2G5

Column: mmc4.xlsx-Section_1_-_Gene_Sets_Tested-Unnamed_47
Genes (20): ADH4 ECHS1 GALE GSTM5 GSTP1 HADHA INPP4A LAP3 MCCC1 MGAT4C MT-CYB NDUFB11 PDE1A PNPLA2 POLR2H PTGDS RDH8 SETDB1 TARS3 UGT1A1

Column: mmc4.xlsx-Section_1_-_Gene_Sets_Tested-Unnamed_48
Genes (20): ACSBG1 ALDH1B1 ALG13 CARS1 CNDP2 DHRS9 ECHS1 FPGT GSTT1 KMO MBOAT2 MT-ND1 PDE1B PDHX PIK3CG PLA2G4C PTGIS TXNRD2 UGT2A2 UGT2A3

Column: mmc4.xlsx-Section_1_-_Gene_Sets_Tested-Unnamed_49
Genes (19): AGPAT2 CHIA GALM GLDC GPX7 GSTT2 HADHA ITPKB MCEE MT-ND2 PCYT1B PDE1C PGM2 POLR3E PTGS1 PYCR3 SDR16C5 STT3B SULT2B1

Column: mmc4.xlsx-Section_1_-_Gene_Sets_Tested-Unnamed_50
Genes (18): DGKZ DPM3 GBE1 GSTO1 GSTO2 GSTP1 IARS2 LAP3 LIPF MT-ND3 NANS OCRL PDE3B PLA2G3 POLR1F PTGS2 TK2 UGT2A2

Column: mmc4.xlsx-Section_1_-_Gene_Sets_Tested-Unnamed_51
Genes (17): CDIPT DCTD DGAT2 DPYS EHHADH GANC GATM GGT7 GSTT1 HSD17B12 MAOA MT-ND4 PDE4A PHOSPHO1 PLA2G4D PLD4 TUSC3

Column: mmc4.xlsx-Section_1_-_Gene_Sets_Tested-Unnamed_52
Genes (16): AGL AKR1B10 ALDH6A1 AWAT2 FARSA GPX8 GSTT2 IMPA1 MCCC2 MGST2 MT-ND4L PDE4B PGAM2 PNPLA7 UCKL1 UPRT

Column: mmc4.xlsx-Section_1_-_Gene_Sets_Tested-Unnamed_53
Genes (16): ADI1 EARS2 ECHS1 GGT6 GSTO1 LYPLA2 MIOX MT-ND5 PDE6D PFKP PLA2G4B PLPP3 PYCR2 RRM2B SRD5A3 UGT2A1

Column: mmc4.xlsx-Section_1_-_Gene_Sets_Tested-Unnamed_54
Genes (16): ADH4 AGPAT4 ALDH9A1 HADHA HSD11B1 INPP5E MT-ND6 OPLAH PDE7A PLA2G10 SAT2 TBXAS1 THTPA TXNRD1 UGT2A3 VARS2

Column: mmc4.xlsx-Section_1_-_Gene_Sets_Tested-Unnamed_55
Genes (16): ALDH1A3 ALDH1B1 CDA GPX6 HSD17B6 LDHAL6B MTFMT NDUFA2 NT5C PDE8A PI4K2B PLA2G2E PLAAT3 PNLIP SULT2A1 UGT2A3

Column: mmc4.xlsx-Section_1_-_Gene_Sets_Tested-Unnamed_56
Genes (13): AGK AGMAT AKR1A1 COXFA4 CTPS1 FARS2 GSTK1 IPMK MGST2 PDE9A PLA2G2F PPCS SRD5A1

Column: mmc4.xlsx-Section_1_-_Gene_Sets_Tested-Unnamed_57
Genes (11): ACSS2 ALDH1B1 DHRS4 ISYNA1 LPCAT2 NDUFS4 NME6 PDE6B TYMP UGT2A1 YARS2

Column: mmc4.xlsx-Section_1_-_Gene_Sets_Tested-Unnamed_58
Genes (11): ALDH3B2 CKMT2 CTPS2 FMO4 NARS1 NDUFV1 PDE6G PLA2G4F PLCD3 SRD5A2 UPP2

Column: mmc4.xlsx-Section_1_-_Gene_Sets_Tested-Unnamed_59
Genes (10): AK3 ATP12A ENPP1 PGM1 PLCE1 PSAT1 PTDSS2 UCK2 UGT1A10 WARS2

Column: mmc4.xlsx-Section_1_-_Gene_Sets_Tested-Unnamed_60
Genes (10): ACACA ALDH3B1 COX7A2L HARS2 NME4 PIK3CB PKM PLA2G4C SELENOI UGT2A1

Column: mmc4.xlsx-Section_1_-_Gene_Sets_Tested-Unnamed_61
Genes (10): AGPAT3 ATP6V0A2 DHODH EPRS1 IPPK PDHB PKLR PLA2G3 TARS2 UGT1A5

Column: mmc4.xlsx-Section_1_-_Gene_Sets_Tested-Unnamed_62
Genes (11): ACSS1 CARS2 DGKI DPYD GGT5 NT5C3A PI4K2A PNP TK2 UGT1A9 UQCRQ

Column: mmc4.xlsx-Section_1_-_Gene_Sets_Tested-Unnamed_63
Genes (7): ADPGK ASMT PISD POLA1 POLE3 SARS2 UQCRC1

Column: mmc4.xlsx-Section_1_-_Gene_Sets_Tested-Unnamed_64
Genes (9): ADH4 KARS1 NDUFS8 PGM2 PI4KB PLA2G4E POLA2 POLR1E UGT1A1

Column: mmc4.xlsx-Section_1_-_Gene_Sets_Tested-Unnamed_65
Genes (8): ADH4 ALDH1B1 COX15 DPYS GPD1L PLA2G10 POLD1 UAP1

Column: mmc4.xlsx-Section_1_-_Gene_Sets_Tested-Unnamed_66
Genes (7): DGKH HAAO NDUFS2 PLA2G2E POLD2 POLR1H UGT1A10

Column: mmc4.xlsx-Section_1_-_Gene_Sets_Tested-Unnamed_67
Genes (8): CTH NDUFS1 NUDT2 PCK2 PLA2G2F PNPLA6 POLE UGT1A10

Column: mmc4.xlsx-Section_1_-_Gene_Sets_Tested-Unnamed_68
Genes (7): ATP5MC3 MTHFS PLA2G4F PLPP2 POLE2 POLR2E UGT1A5

Column: mmc4.xlsx-Section_1_-_Gene_Sets_Tested-Unnamed_69
Genes (8): CDIPT CYP26C1 MGAT5 NDUFB6 POLR2L PRIM1 UGT1A5 UGT1A9

Column: mmc4.xlsx-Section_1_-_Gene_Sets_Tested-Unnamed_70
Genes (6): CMPK1 PLA2G6 PRIM2 SHMT2 UGT1A9 UGT2A2

Column: mmc4.xlsx-Section_1_-_Gene_Sets_Tested-Unnamed_71
Genes (6): AGPAT1 ATP6V0D2 B3GNT5 PLA2G4E PRPS1 UGT1A1

Column: mmc4.xlsx-Section_1_-_Gene_Sets_Tested-Unnamed_72
Genes (7): ATIC BCO1 DGKE POLE4 POLR1C TCIRG1 UGT1A1

Column: mmc4.xlsx-Section_1_-_Gene_Sets_Tested-Unnamed_73
Genes (5): ATP5MG GALNT2 LPIN2 POLR1B POLR3K

Column: mmc4.xlsx-Section_1_-_Gene_Sets_Tested-Unnamed_74
Genes (6): ATP5PO GALNT7 LPIN3 POLR1D POLR3D RETSAT

Column: mmc4.xlsx-Section_1_-_Gene_Sets_Tested-Unnamed_75
Genes (7): COX6B2 ENTPD4 MTHFD1 PLA2G12A PLA2G6 POLR1A UGT2A2

Column: mmc4.xlsx-Section_1_-_Gene_Sets_Tested-Unnamed_76
Genes (7): ADPRM ATP6V1G3 HPGDS MAT2B POLR2A POLR3G UGT2A2

Column: mmc4.xlsx-Section_1_-_Gene_Sets_Tested-Unnamed_77
Genes (7): ATP6V1H FMO2 NDUFS6 PLB1 POLR2C POLR2G PTGES3

Column: mmc4.xlsx-Section_1_-_Gene_Sets_Tested-Unnamed_78
Genes (7): COXFA4L2 CRLS1 GPT2 MGST1 POLD3 POLR2J UGT2A3

Column: mmc4.xlsx-Section_1_-_Gene_Sets_Tested-Unnamed_79
Genes (5): ALDH1A3 NDUFA1 PTGES RRM1 UCKL1

Column: mmc4.xlsx-Section_1_-_Gene_Sets_Tested-Unnamed_80
Genes (8): ALDH3B2 ATP6AP1 MBOAT2 MGST1 POLR2D RDH12 RRM2 SEPHS1

Column: mmc4.xlsx-Section_1_-_Gene_Sets_Tested-Unnamed_81
Genes (9): AGPAT2 ALDH1A3 ATP5MF CAD LRAT ME3 PDE2A PLA2G12A SULT2A1

Column: mmc4.xlsx-Section_1_-_Gene_Sets_Tested-Unnamed_82
Genes (9): ACY1 ALDH3B2 ENPP3 MGST3 NDUFS5 PLPP3 POLD4 PRXL2B UGT2A1

Column: mmc4.xlsx-Section_1_-_Gene_Sets_Tested-Unnamed_83
Genes (6): ADCY2 AGPAT4 ALDH3B1 AMPD2 MGST3 POLR2F

Column: mmc4.xlsx-Section_1_-_Gene_Sets_Tested-Unnamed_84
Genes (8): ALDH3B1 ENTPD3 GSTO2 HYAL3 PCYT2 PLB1 POLR3GL RDH10

Column: mmc4.xlsx-Section_1_-_Gene_Sets_Tested-Unnamed_85
Genes (5): GSTO2 MAOB PDE8B PLA2G12B POLR2I

Column: mmc4.xlsx-Section_1_-_Gene_Sets_Tested-Unnamed_86
Genes (6): ATP5F1D CBR3 GPX7 PGS1 POLR3A POLR3F

Column: mmc4.xlsx-Section_1_-_Gene_Sets_Tested-Unnamed_87
Genes (6): ASL CDS1 DHDH GPX8 NDUFB5 POLR3B

Column: mmc4.xlsx-Section_1_-_Gene_Sets_Tested-Unnamed_88
Genes (5): ADCY5 ETNK1 NT5C1B PLA2G12B SDHC

Column: mmc4.xlsx-Section_1_-_Gene_Sets_Tested-Unnamed_89
Genes (5): GUSB MBOAT7 NDUFA3 PNPT1 XDH

Column: mmc4.xlsx-Section_1_-_Gene_Sets_Tested-Unnamed_90
Genes (6): DUT ENTPD8 NDUFA9 PDE6A PLA2G4D UGT2A3

Column: mmc4.xlsx-Section_1_-_Gene_Sets_Tested-Unnamed_91
Genes (6): CDA COX7B CYP2U1 GMPS LPCAT4 PYGB

Column: mmc4.xlsx-Section_1_-_Gene_Sets_Tested-Unnamed_92
Genes (7): ATP6V1F CEPT1 GGT6 PRUNE1 PYGL TYMP UGT2A3

Column: mmc4.xlsx-Section_1_-_Gene_Sets_Tested-Unnamed_93
Genes (5): AMPD1 CYP11B1 CYP2S1 POLR3C UQCR10

Column: mmc4.xlsx-Section_1_-_Gene_Sets_Tested-Unnamed_94
Genes (5): AK5 GSTK1 MPI NDUFB9 NME5

Column: mmc4.xlsx-Section_1_-_Gene_Sets_Tested-Unnamed_95
Genes (5): ATP6V1G2 CANT1 FDPS GSTK1 NPR2

Column: mmc4.xlsx-Section_1_-_Gene_Sets_Tested-Unnamed_96
Genes (5): ATP6V1G1 DGKG NT5C1A UGT2A1 UPP2

Column: mmc4.xlsx-Section_1_-_Gene_Sets_Tested-Unnamed_97
Genes (6): ATP6V1C1 GPX6 NT5C2 PGD PPAT UGT2A1

Column: mmc4.xlsx-Section_1_-_Gene_Sets_Tested-Unnamed_98
Genes (5): COX6B1 NDUFC1 PLA2G4D POLR2B POLR3H

Column: mmc4.xlsx-Section_1_-_Gene_Sets_Tested-Unnamed_99
Genes (5): NDUFA12 NME3 PTGES2 QDPR URAD
